Paper: PMC4830841
Source: Rummagene, which extracts columns of genes from supplementary tables. Genes are given as human symbols even where the study used another organism, and not in the table's order.

Column: fnins-10-00142.nxml--Gene_name
Caption: of MetS identified in the previous parts were entered to a meta-analytic evaluation. Table **1**  Risk genes and findings on epigenetic modification in the metabolic syndromeADIPOQADIPOR1ADIPOR2ADRB1ADRB2ADRB3AGRPAPOA1APOA4APOA5APOBAPOC3APOECHD13COMTCRH1CRHR1CRHR2CYP11B2CYP17A1CYP19A1CYP21A2CYP2C19CYP3A5CYP4A11FTOGHRLGHSRHSD11B1HSD11B2IL1BIL6IL6RLEPLEPRLIPEMC3RMC4RNFKB1NPYNPY2RNR3C1POMCPORPPARGSLC6A2TCF7L2TLR4TNFATRIB1
Genes (49): ADIPOQ, ADIPOR1, ADIPOR2, ADRB1, ADRB2, ADRB3, AGRP, APOA1, APOA4, APOA5, APOB, APOC3, APOE, COMT, CRH, CRHR1, CRHR2, CYP11B2, CYP17A1, CYP19A1, CYP21A2, CYP2C19, CYP3A5, CYP4A11, FTO, GHRL, GHSR, HSD11B1, HSD11B2, IL1B, IL6, IL6R, LEP, LEPR, LIPE, MC3R, MC4R, NFKB1, NPY, NPY2R, NR3C1, POMC, POR, PPARG, SLC6A2, TCF7L2, TLR4, TNF, TRIB1
